Paper: PMC6923916
Gene lists read by software from the paper's tables and supplementary files (Rummagene). Names were converted to human gene symbols, whatever the organism studied; row order is not kept.

Column: 12920_2019_634_MOESM8_ESM.xlsx-44_genes-COL4A2
Caption: 404 genes in the noncancer signatures, and derived 31 significant gene pairs (Additional file **8**)  Additional file 8 Significant gene pairs derived from noncancer signatures used in the study of venet et al. [21]
Genes (43): DLG3 WNT5B IRS2 CCL17 TGFB1I1 COL8A2 ITGA2 SPON2 BCL11B RIN2 GPRC5A CD4 GPR27 ADM HOMER3 COLEC12 SHMT2 LIX1 GSN GULP1 THSD4 SLC25A38 ALAS2 WNT7B PLAC8 DEF6 ATIC MXRA5 SLC1A3 PLAAT4 PPP1R16B CXCL1 ZBTB22 CALD1 SLC35E3 UACA P4HA2 APCDD1 OSBPL10 WNT2 SGCD LUM IGFBP3

Column: 12920_2019_Article_634.nxml--Gene
Caption: The LINC012**3**  Genes with the lowest adjusted p-value in breast cancer. High expression: the number of samples with a higher expression level than the average log2-expression level. Low expression: remaining samplesCASP9FGF14-AS2NTRK3IL2BRMS1LKRT14PTK2GLI1RBBP8ADARB2-AS1LINC01234CLCA2ST8SIA6-AS1
Genes (9): BRMS1L PTK2 NTRK3 CLCA2 GLI1 IL2 RBBP8 KRT14 CASP9
